Paper: PMC10343934
Gene lists read by software from the paper's tables and supplementary files (Rummagene). Names were converted to human gene symbols, whatever the organism studied; row order is not kept.

Column: molecules-28-05288.pdf-12-Number
Genes (19): RPS20 RPS24 RPS19 RPS16 PSMD1 RPS25 HTR1E RPS17 RPS29 RPS15 RPS5 RPS23 RPS27 RPS18 RPS13 RPS28 RPS26 RPS21 FAU
